Paper: PMC7599826
Gene lists read by software from the paper's tables and supplementary files (Rummagene). Names were converted to human gene symbols, whatever the organism studied; row order is not kept.

Column: cancers-12-02874.nxml--Gene
Genes (5): APEX1, ATR, BRCA2, COPS6, MSH3
